Paper: PMC5454991
Source: Rummagene, which extracts columns of genes from supplementary tables. Genes are given as human symbols even where the study used another organism, and not in the table's order.

Column: ijms-18-01082.nxml--Gene_Symbol
Caption: processing and analysis procedures used were essentially as described [191]. These results, shown in **Table 1**  Expression message for neurotrophic factors and p75 in pericytes and other cell types. Publicly available microarray expression data available at the Gene Expression Omnibus (GEO) were analyzed. Expression data from non-cultured pericytes (ncPCs; accession GSE71535) were compared with data from cultured pericytes (cPCs) expanded in pericyte medium (PC medium) or mesenchymal stromal cell (MSC) medium (accessions GSM1655126, GSM1655127, GSM1655128, GSM1655129, GSM1655130, and GSM1655131), adipose tissue-derived MSCs (ATMSCs (Adipose Tissue-Derived MSCs); accessions GSM1655122, GSM1655123, and GSM1655124), human umbilical vein endothelial cells (HUVECs (Human Umbilical Vein Endothelial Cells); accessions GSM418611, GSM418615, and GSM418619), and peripheral blood white blood cells (PBWBCs (Peripheral Blood White Blood Cells); GSM469524, GSM469528, GSM469532, GSM469536, and GSM469540). Numbers in the table’s cells represent fluorescence intensity in the microarray spot corresponding to the specified probe after quantile normalization and log2 transformation, which is proportional to expression of the specified transcripts. Cells with expression values were colored according to expression intensity as shown in the scale bar. Note that three different probes (and, consequently, spots) for BDNF, and three different probes for GDNF were present in the microarrays analyzed. In the case of GDNF, two of the probes identify its transcript variant 1, and one of the probes identifies a transcript for a precursor form of GDNFNGFBDNFNTF3NTF4GDNFNRTNPSPNNGFR
Genes (8): GDNF, NGF, NGFR, NTF3, PSPN, NTF4, NRTN, BDNF
